Paper: PMC5673918
Source: Rummagene, which extracts columns of genes from supplementary tables. Genes are given as human symbols even where the study used another organism, and not in the table's order.

Column: 41467_2017_965_MOESM10_ESM.xlsx-a_Cancer-associated_genes-MBC_SSNV_driver_gene_list
Caption: tumor biopsies for 27 metastatic breast and 14 metastatic prostate cancer patients (Supplementary Data **8**)  Supplementary Data 8
Genes (69): ACVR1B AKT1 AKT2 AKT3 APC AR ARHGAP35 ARID1A ARID1B ATM ATR BRAF BRCA1 BRCA2 CASP8 CBFB CDH1 CDKN1A CDKN1B CDKN2A CTCF CUL4B EP300 ERBB2 ERBB3 ESR1 FBXW7 FGFR1 FGFR2 FGFR3 FOXA1 GATA3 GNA11 GNAQ GNAS GNPTAB H3C2 HRAS KMT2A KMT2C KMT2D KRAS MAP2K1 MAP2K4 MAP3K1 MED12 MED23 MLH1 MSH2 MSH6 MYB NCOR1 NCOR2 NF1 NF2 NRAS PIK3CA PIK3R1 PTEN RAC1 RAF1 RB1 RUNX1 SF3B1 SPEN STAG2 TBL1XR1 TBX3 TP53

Column: 41467_2017_965_MOESM10_ESM.xlsx-a_Cancer-associated_genes-CRPC_SSNV_driver_gene_list
Caption: tumor biopsies for 27 metastatic breast and 14 metastatic prostate cancer patients (Supplementary Data **8**)  Supplementary Data 8
Genes (79): ACVR1B AKT1 AKT2 AKT3 APC AR ARHGAP35 ARID1A ARID1B ATM ATR BRAF BRCA1 BRCA2 CASP8 CBFB CDH1 CDK12 CDKN1A CDKN1B CDKN2A CHD1 CTCF CUL4B EP300 ERBB2 ERBB3 ERF ESR1 FBXW7 FGFR1 FGFR2 FGFR3 FOXA1 GATA3 GNA11 GNAQ GNAS GNPTAB H3C2 HRAS KMT2A KMT2C KMT2D KRAS MAP2K1 MAP2K4 MAP3K1 MED12 MED23 MLH1 MSH2 MSH6 MYB NCOR1 NCOR2 NF1 NF2 NRAS PIK3CA PIK3CB PIK3R1 PTEN RAC1 RAF1 RB1 RNF43 RSPO2 RUNX1 SF3B1 SPEN SPOP STAG2 TBL1XR1 TBX3 TP53 ZBTB16 ZFHX3 ZNRF3

Column: 41467_2017_965_MOESM10_ESM.xlsx-a_Cancer-associated_genes-MBC_SCNA_amplification_gene_list
Caption: tumor biopsies for 27 metastatic breast and 14 metastatic prostate cancer patients (Supplementary Data **8**)  Supplementary Data 8
Genes (11): AKT3 CCND1 CCNE1 ERBB2 ESR1 FOXA1 MCL1 MDM2 MDM4 MYC PIK3CA

Column: 41467_2017_965_MOESM10_ESM.xlsx-a_Cancer-associated_genes-MBC_SCNA_deletion_gene_list
Caption: tumor biopsies for 27 metastatic breast and 14 metastatic prostate cancer patients (Supplementary Data **8**)  Supplementary Data 8
Genes (10): ARID1A ARID1B ATM BRCA1 BRCA2 CDKN2A MAP2K4 PTEN RB1 TP53

Column: 41467_2017_965_MOESM10_ESM.xlsx-a_Cancer-associated_genes-CRPC_SCNA_deletion_gene_list
Caption: tumor biopsies for 27 metastatic breast and 14 metastatic prostate cancer patients (Supplementary Data **8**)  Supplementary Data 8
Genes (9): AR CCND1 FGFR1 FOXA1 MDM2 MDM4 MYC PIK3CA PIK3CB

Column: 41467_2017_965_MOESM10_ESM.xlsx-a_Cancer-associated_genes-CRPC_SCNA_deletion_gene_list_1
Caption: tumor biopsies for 27 metastatic breast and 14 metastatic prostate cancer patients (Supplementary Data **8**)  Supplementary Data 8
Genes (8): ATM BRCA2 CDK12 CDKN1B CHEK2 PTEN RB1 TP53

Column: 41467_2017_965_MOESM10_ESM.xlsx-b_MutSig2CV_MBC_cfDNA-gene
Caption: tumor biopsies for 27 metastatic breast and 14 metastatic prostate cancer patients (Supplementary Data **8**)  Supplementary Data 8
Genes (99): A2M ACIN1 ACSM3 ADAM2 ADGRG6 ADGRG7 ADGRL2 ALG13 AP3B1 AQP1 ARID1A ASS1 ATAD5 ATP2A2 ATRN C9orf43 CACNA1B CAPN2 CATSPERG CBL CDH1 CDK5R1 CNGA3 COL1A2 CRYBG3 DAAM1 DDX5 DGKH DNAH5 DPPA3 DZIP1 EDRF1 EML5 ESR1 FAM135A FAM91A1 FIP1L1 FOXP1 GAL GATA3 GDF3 GPR75 GSS GTF2IRD1 HBD HPCA IBTK IFT140 IGFBP7 IL17RC INO80D ITK LTV1 MASP1 MATN2 MED17 MFHAS1 MGA MIGA1 MOCS1 MUC16 MYO10 NBEAL1 NCAPG NDUFS2 NME2 NUP107 OBSL1 OR4D10 PAK5 PIK3CA PMFBP1 POU2F1 PRCP PTEN RGS22 RMND1 SCYL1 SERPINB12 SLC5A11 SPRR4 SUPT5H TAF6L TAX1BP1 TM4SF1 TP53 TP53BP1 TPRX1 TREH TRPM4 UBAP2L UBD UBOX5 UBTD1 WDR49 ZNF326 ZNF621 ZNF710 ZSWIM5

Column: 41467_2017_965_MOESM10_ESM.xlsx-c_MutSig2CV_MBC_TM-gene
Caption: tumor biopsies for 27 metastatic breast and 14 metastatic prostate cancer patients (Supplementary Data **8**)  Supplementary Data 8
Genes (98): A2M A2ML1 ACOX2 ACSM3 ADAM2 ADAM20 ADGRL2 ALG13 ANPEP AP3B1 APOC3 ARHGAP35 ARID1A ASS1 ASXL2 BRCA2 C10orf67 C2CD3 CCL22 CDH1 CDK5R1 CERK CNOT1 CPLX1 CTNNB1 DGKH DIP2C DLGAP3 E2F3 EFHD2 ELOVL5 ESR1 FNBP1 FOXK2 GABRR1 GATA3 GNPAT GPR75 GTF2IRD1 H2AC21 IBTK IFNG IFT140 IRAK2 MAPKAPK2 MASP1 MCRIP2 MED23 MFHAS1 MNS1 MREG MUC16 MYH4 NCAPG NDUFS2 NUDT16L1 OR5C1 OS9 PANK4 PCNX2 PCOLCE2 PIK3CA PKN3 PRCP PTEN PTPRC PYHIN1 QSOX1 RB1 RBIS REST RNF145 SEC23B SGCA SMARCAD1 STARD3NL STK11IP STK31 SULT2A1 TAOK3 TP53 TPRX1 TRIM50 TRPM4 TSPYL6 TTC14 UBAP2L UBOX5 ULK1 USP36 USP39 WWP2 XPC XRN1 ZFPM2 ZHX1 ZNF160 ZNF621

Column: 41467_2017_965_MOESM10_ESM.xlsx-d_MutSig2CV_CRPC_cfDNA-gene
Caption: tumor biopsies for 27 metastatic breast and 14 metastatic prostate cancer patients (Supplementary Data **8**)  Supplementary Data 8
Genes (100): ALOX12B ANK1 AP3B1 ARAP1 BATF2 BUB1 C19orf25 CD300LG CD83 CDK10 CDK12 CEP57 CLPTM1L CNTN1 CRLS1 CTNNB1 CYFIP2 DAB2IP DLL4 DYNC1LI2 EIF3A EIF4E1B FAM120A FASTKD4 FOXA1 FREM2 GALNT3 GPCPD1 GZMK H4C2 HLA-DOA HRNR IL1RN IL6ST ITGAX ITIH2 KCNE2 KRT6B LDHA LMNA MLLT10 MMP9 MPO MRPL4 MYEOV NACC2 NDUFB3 NFKB1 NPM2 OR10A5 OR2H2 OR4D2 OR4Q3 OR52N4 OSBPL7 PABPC3 PAPOLA PAPSS1 PCF11 PCNX1 PIH1D2 PPAT PPP3R1 PRKRA PRR14 PSAP PSMB11 RABGAP1 RALBP1 RAMP1 RASAL1 RASGRP4 RB1 RBMX2 RELL1 RPGRIP1 RPS15A RSBN1L RTN4 SFRP2 SMARCC1 SNX25 SPAG9 SPRR2E SSRP1 TCF4 TMEM130 TMEM161B TMEM170A TP53 TRIM22 TRIP11 TSC1 TSPYL2 USP2 USPL1 VPS4B ZC3H14 ZCCHC7 ZNF572

Column: 41467_2017_965_MOESM10_ESM.xlsx-e_MutSig2CV_CRPC_TM-gene
Caption: tumor biopsies for 27 metastatic breast and 14 metastatic prostate cancer patients (Supplementary Data **8**)  Supplementary Data 8
Genes (98): ABLIM2 ACAP1 ACSL4 ADI1 ALOX12B AP3B1 AR ATP11B B4GALNT3 BMPR2 CA1 CASR CD300LG CDK12 CHRM4 COL5A3 CTNNB1 CYFIP2 DAGLA DAZAP2 DRAM1 ETV4 FABP5 FBXO24 FGF22 FOXA1 GABRE GLS2 GZMK H4C2 IGFBP1 IGHMBP2 IHH INPP5B ITGAX KCNE2 KRT6B LPCAT1 MANSC1 MAP3K13 MERTK MGRN1 MLLT10 MON2 MPO MYB MYEOV NDUFB3 NEDD4L NIPSNAP1 NPM2 OR10A5 OR2H2 OXNAD1 PALS1 PAPOLA PDCD4 PLP2 POMGNT1 PPAT PPFIBP2 PPP1R13B PPP3R1 PSAP PUS7L RABGAP1 RALBP1 RASGRP4 RB1 RCVRN RELL1 RIPOR2 RNASEL SIAE SLC22A25 SLC26A3 SPAG9 SPHK2 SSRP1 TCHH TDRKH TMEM170A TP53 TRIM22 TRIP11 TSC1 TTC21A TXN2 UCN UQCRC1 USP48 VPS4B ZDHHC4 ZNF326 ZNF445 ZNF572 ZNF697 ZNF711

Column: 41467_2017_965_MOESM7_ESM.xlsx-b_Strelka-Hugo_Symbol
Caption: (Supplementary Data 2) and detected somatic alterations (SSNVs and SCNAs, Supplementary Data 4 and **5**)  Supplementary Data 5
Genes (776): ABCA1 ABCA5 ABCA8 ABCA9 ABCD3 ABHD14A-ACY1 ACADSB ACAP2 ACBD6 ACSL4 ACSL5 ACSS2 ADCY10 AFDN AGAP1 AGO2 AGT AGXT2 AHCTF1 AHR AKAP12 AKAP9 ALG13 ALX4 AMOTL2 AMPD1 ANGPTL5 ANK1 ANKRD37 ANKRD44 ANO5 AOPEP APC APH1A APOB APOL5 ARAP1 ARHGAP9 ARHGEF10 ARHGEF12 ARHGEF16 ARID1A ARID2 ARPC1A ASH1L ASPH ASPM ASS1 ASXL1 ATP2A3 ATP2C1 ATP6V1A ATP6V1C2 ATP8A1 ATP8B4 ATR B3GNT3 B4GALNT1 B4GALNT3 BAG6 BBS9 BCL2L14 BCL9 BCORL1 BDP1 BLK BMP2K BMPR2 BMS1 BOC BPIFB1 BRCA2 C16orf46 C1orf174 C3 C6 C8A CACNA1D CACNA1E CACNA2D1 CACNB2 CARNS1 CASP4 CASP8 CASR CBL CBLB CBS CCDC146 CCDC158 CCDC191 CCDC22 CCDC28B CCDC3 CCDC57 CCDC82 CCDC87 CCDC9B CCL11 CCL22 CCNB1 CD300A CD300E CD63 CDAN1 CDC14B CDC42BPB CDC50A CDH1 CDH12 CDK12 CDK5R1 CDK8 CDKL1 CDS1 CEP290 CEP350 CEP63 CFAP161 CFH CHD7 CHN2 CHRD CHRNB3 CHST15 CIBAR1 CIC CKAP2L CLEC16A CNOT11 COASY COBL COG5 COL13A1 COL14A1 COL19A1 COL21A1 COL25A1 COL27A1 COL2A1 COL4A1 COL5A1 COL7A1 COL9A1 COQ8A CP CPA1 CPSF1 CPXCR1 CRACDL CRB1 CRHR1 CSMD3 CSTF3 CTSO CYB5R4 DAPK2 DAZAP2 DBF4B DCC DCST2 DDB1 DDIT4 DDX1 DDX18 DDX50 DDX60 DDX60L DENND1B DENND2C DENND5A DHCR7 DIAPH3 DIO2 DIS3L2 DLL1 DLL3 DMD DMKN DNAH8 DNAJA2 DNAJC10 DNAJC11 DNAJC2 DNAJC5 DNMT3B DOCK9 DPM1 DRAM2 DROSHA DSC2 DUOXA1 DYNLRB1 E2F1 EBF2 EDRF1 EFCAB11 EFCAB5 EI24 EIF2S1 EIF3A EIF3E EIF4G1 EIF4G3 ELMO1 ELOVL2 ENKUR ENOSF1 ENPEP EPB41L4B EPHA2 EPHA5 EPHX3 ERCC8 ERI2 ERICH3 ESR1 ETFA ETNPPL EXOC3L1 FAAH2 FAM133A FAM221A FANCM FBN3 FBXO40 FCN1 FER1L6 FGD3 FGFR1 FMO4 FMOD FNIP1 FOLH1 FOXA1 FOXK2 FOXP1 FOXP2 FPGS FRMPD1 FRYL FSIP2 FYB1 GAK GATA3 GBE1 GCG GCN1 GCNT2 GIGYF2 GIT2 GK5 GLMN GLS2 GNB5 GOLGA1 GP6 GPC3 GPI GPR137C GPR75 GPT GRB14 GRHL2 GRIN2A GRIP2 GRTP1 GSE1 GSPT1 GTF3C3 GZMK H1-5 H2BC12 HACE1 HAUS2 HAVCR1 HBD HDAC3 HDAC7 HEATR3 HECTD2 HIBCH HIVEP2 HMBS HMCN1 HMGCLL1 HMGCS1 HNF1B HNF4G HNRNPA1 HNRNPK HOXB8 HPS3 HPS5 HS6ST2 HSPD1 HTR1F IFI44 IFIT1 IFNG IFNLR1 IFRD1 IFT20 IFT22 IGF2BP2 IGHMBP2 IGSF10 IL26 IL6ST INKA1 INPP5B INPPL1 INSL5 IQCC ISCA1 ITPR1 ITSN1 JAK3 JMJD1C KAT6A KCNC1 KCNC3 KCNH1 KCNJ8 KCNK17 KCNN4 KCNQ2 KCTD19 KDM2B KDM5A KDM7A KEAP1 KIAA1549L KIF17 KIF1B KIF20B KLHL1 KLK12 KMT2A KMT2C KPNA4 KPNB1 KRT10 KRT2 KRTAP10-9 LAMA2 LDHA LDHB LEF1 LEPROTL1 LRCH1 LRGUK LRP2 LRRC27 LRRK2 LTV1 LYG1 LYN LYPLAL1 LYST MAGOHB MANSC1 MAP3K9 MAP9 MAPK10 MBIP MCF2 MCRIP2 MDN1 MED1 MED13L MED17 MEGF11 METTL25B MFSD8 MGA MGRN1 MICU2 MIER3 MMP9 MMS19 MMUT MON2 MPRIP MRM3 MS4A12 MT-ATP6 MTA1 MTA2 MUC16 MYB MYH1 MYH7B MYH8 MYH9 MYO1C MYO3A N4BP2 NABP2 NACC2 NALCN NAV1 NBAS NBN NBPF1 NCBP1 NCOR1 NDUFA13 NDUFS1 NDUFS2 NDUFV2 NEBL NEK4 NES NF1 NFASC NFE2L3 NGLY1 NINL NLRP6 NMNAT2 NOAZFP NPAP1 NPR2 NPRL3 NRBP1 NRG1 NRXN1 NRXN3 NSMCE4A NTM NTRK1 NUBPL NUP210L NUP93 OBSCN OBSL1 OGG1 OR2L5 OR2M2 OR4C16 OR9Q2 OS9 PA2G4 PABPC1L PABPC3 PABPC5 PALS1 PAN2 PANK4 PAPPA2 PARD3 PARK7 PARP1 PARP6 PATE1 PBX1 PC PCBP2 PCDH15 PCDHA10 PCDHA8 PCDHB3 PCLO PCNT PDCD4 PDE10A PDE1C PDE5A PDE6C PDSS2 PEX1 PGBD1 PGLYRP2 PKHD1 PKN2 PKN3 PLA2G4A PLA2G4C PLCB1 PLD1 PLEC PLEKHH1 PLK2 PLOD3 PMS1 PMS2 PNKP POFUT2 POLR3A POU3F2 POU4F3 PPME1 PPP4R1 PRDM5 PRDM7 PREPL PRKRA PROX1 PRPF40A PSAP PSD2 PSG8 PSMB8 PSMD1 PSORS1C1 PTEN PTPN11 PTPN13 PTPRC PTPRM PTPRR PUS7L PYHIN1 QDPR RAB21 RAB28 RAB3GAP1 RABGGTA RAD21 RAD51B RASA1 RASGRP4 RASSF6 RB1 RBM14-RBM4 RBM27 RBM44 RCE1 REG1B RELCH REPS1 REST RGMA RGPD3 RGS17 RGS6 RGS7 RIMOC1 RMND1 RNF10 RNF213 RNMT ROBO2 ROGDI RP1L1 RPS24 RPS6KL1 RTN4 RTTN RUNX2 RXFP1 RYR1 RYR2 S100A12 SACK1B SACK1F SDE2 SEC24D SEL1L3 SEMA4A SERAC1 SERPINB12 SERPINH1 SETD4 SETX SFXN1 SFXN4 SHBG SIAE SIN3B SLC10A7 SLC26A3 SLC29A3 SLC2A4 SLC2A7 SLC35D2 SLC35F5 SLC43A2 SLC4A1 SLC4A8 SLC5A11 SLC7A5 SLC9A6 SLC9A7 SLC9A8 SMAD4 SMCHD1 SMTN SMURF1 SNAP91 SNCAIP SNTB2 SNX1 SNX16 SORCS1 SOX6 SOX7 SP100 SP140 SP140L SPANXN1 SPATA16 SPATA31E1 SPECC1L SPEN SPG21 SPON2 SPR SPRED2 SPTA1 SPTAN1 SRP72 SRPRB ST7 ST8SIA1 STAB2 STAC STAG1 STARD3NL STAT1 STAT5B STIL STK17A STK24 STXBP5 SUCO SULT1A2 SULT1B1 SULT6B1 SYNE1 SYNE4 SYNGAP1 TACC2 TAF1C TAF2 TAF6 TAGAP TAGLN TANC1 TAOK3 TAP1 TAX1BP1 TBC1D32 TBX10 TBX19 TCF4 TCHH TDRD6 TEAD2 TEK TENM2 TEP1 TFRC TG THBS1 THBS3 THSD7B TJP1 TJP3 TLL1 TLR10 TM9SF2 TMC3 TMC8 TMEM120B TMEM144 TMEM170A TMEM181 TMEM63B TMEM79 TNFSF18 TNKS2 TNN TNNT3 TNRC6B TNXB TOMM70 TOP1 TP53 TP53TG3D TP63 TPGS2 TRA2B TRAF7 TRAK2 TRAPPC9 TRERF1 TRIM6-TRIM34 TRIOBP TRIP12 TRPA1 TRPM1 TRPM3 TRPM5 TSC1 TSC2 TSGA10 TSHZ1 TSPYL2 TTC21A TTC8 TTN TUBGCP5 TULP2 TXN2 U2AF1 UAP1 UBAP2L UBR1 UBR2 UBR4 ULK1 UNC5B UNC79 USF3 USH2A USP24 USP40 USP45 USP48 UTS2 UTS2B VANGL1 VCAN VCP VCPIP1 VPS13A VPS13C VPS54 VRK2 WASHC4 WDR26 WDR64 WDTC1 WNK3 WNT2 WRN WSB1 XBP1 XPO1 YTHDF3 ZAN ZBTB1 ZBTB10 ZBTB24 ZC3H14 ZDHHC14 ZDHHC4 ZDHHC6 ZDHHC7 ZFHX3 ZFHX4 ZFP36L2 ZFP69 ZFYVE26 ZFYVE9 ZHX1 ZMYM2 ZNF189 ZNF223 ZNF257 ZNF292 ZNF416 ZNF445 ZNF462 ZNF507 ZNF559 ZNF572 ZNF589 ZNF606 ZNF681 ZNF710 ZNF711 ZNF800 ZNF860

Column: 41467_2017_965_MOESM7_ESM.xlsx-g_Phylogic_MBC_284-Hugo_Symbol
Caption: (Supplementary Data 2) and detected somatic alterations (SSNVs and SCNAs, Supplementary Data 4 and **5**)  Supplementary Data 5
Genes (84): ADAMTSL3 ADCY2 AMY2A ANGPTL3 ANK3 ANKS1B ARHGEF10 ARID1A ASIC3 BRCA1 C7 CD69 CNBD1 COL6A6 COL9A3 COX7A2L CSE1L CSHL1 CSMD3 CYGB CYP27A1 DENND3 DLC1 DNASE1L2 DSC2 ELOVL5 ESR1 FAT1 FLII FMN1 GATA3 GREM2 HMCN1 HPCA IKZF1 IL10RB ILDR2 KMT2B LIMCH1 LRRN3 MDGA1 MEI1 MUC5AC MYH2 NUP188 OR2L13 OR7G2 OS9 PCDHB4 PCDHGA5 POLH PPFIA3 PRKN PRRC2B PTH1R PTPRM RABEP2 RFT1 RPL7 RUFY1 SHANK2 SLC17A4 SLC18A3 SLC24A4 SLC43A2 SND1 SNRPC STAC STEAP1 TEX14 THADA TNFRSF10D TNS4 TRIM58 TRIM7 TUBAL3 UFL1 USP10 USP15 VIL1 WASF3 ZC2HC1C ZFAND2B ZNF420
